Paper: PMC5929930
Gene lists read by software from the paper's tables and supplementary files (Rummagene). Names were converted to human gene symbols, whatever the organism studied; row order is not kept.

Column: FEB4-8-860-s001.xlsx-新建文本文档-Gene_symbol
Caption: listed in Table 1 (The full list of DEGs can be found in Table **S1**)  Table S1. The list of all the 61 differentially expressed genes and their fold‐changes  Click here for additional data file
Genes (60): ADAMTSL4, ANGPTL4, ARFRP1, C1S, C3, CAPZA1, CARD6, CTSS, CXCL1, CXCL2, CXCL8, DDIT4, DUSP8, EBI3, EHMT2, FBXO36, FIG4, FOS, GCNT2, GLIPR1, GLT8D2, GPCPD1, GPSM3, H4C12, HES1, IFI6, IL3RA, INAVA, KLRC2, KLRC3, LAMA4, LIMS3, LRSAM1, LTBP1, MAMDC2, MAP6, NDN, PAN2, PDGFRA, PGF, PLAAT4, PPP1R3C, PTGS2, REEP1, RFX1, RUSC2, SCG2, SECISBP2L, SEL1L3, SLC16A3, SMARCE1, SPACA9, SRRM2, STC1, STRA6, TMT1A, TNNT2, TRPC6, UBD, WFDC3
